Source: Rummagene, which extracts columns of genes from supplementary tables. Genes are given as human symbols even where the study used another organism, and not in the table's order.

Genes (11): CDH11 CHRM2 CHRM3 GAP43 GJC1 P2RX2 P2RX3 P2RX5 SMTN TRPM8 TRPV4
Column: v1.xml-TABLE_2-DAVID_symbol

Paper: PMC10152473
